Paper: PMC6717747
Gene lists read by software from the paper's tables and supplementary files (Rummagene). Names were converted to human gene symbols, whatever the organism studied; row order is not kept.

Column: MOL2-13-1944-s006.xlsx-Table_S2_v1-Table_S2_Primer_information_for_the_PrimePCR_Assays_provided_by_Bio-Rad
Caption: validated with PrimePCR assays (Bio‐Rad, Hercules, CA, USA). Primer information is provided in Table **S2**  Table S2. Primer information for the PrimePCR Assays  Click here for additional data file
Genes (48): POLQ, NUBP2, PRC1, CKS2, CENPF, NUSAP1, CDC20, TYMS, CDCA5, BUB1, FOXM1, CDK1, HMGB2, PCLAF, TACC3, CDKN3, CEP55, HMMR, DLGAP5, MELK, KIF20A, PPIA, CCNA2, PBK, TOP2A, PTTG1, MRPS7, ANLN, NUP160, RACGAP1, CENPM, AURKA, UBE2C, CDC45, ASPM, GAPDH, UHRF1, TTK, BIRC5, NCAPG, SHMT2, KIF23, POLK, CCNB2, UBE2T, TK1, YIF1B, CCNB1

Column: MOL2-13-1944-s005.docx-0-Name
Caption: from Switchgear Genomics (Carlsbad, CA, USA). The mutated oligonucleotide sequences are shown in Table **S1**  Table S1. Probe and primer information  Click here for additional data file
Genes (9): GAPDH, CDK1, CCNA2, BIRC5, CENPF, CCNB2, RRM2, FOXM1, CCNB1
